Paper: PMC11839231
Gene lists read by software from the paper's tables and supplementary files (Rummagene). Names were converted to human gene symbols, whatever the organism studied; row order is not kept.

Column: NXG-2024-100126.nxml-Table_2-Gene
Genes (6): CCNY, DSC3, GRAP, MAP6, NR2E3, PKP4
